Paper: PMC9234045
Source: Rummagene, which extracts columns of genes from supplementary tables. Genes are given as human symbols even where the study used another organism, and not in the table's order.

Column: BMRI2022-9170722.nxml--Hugo_Symbol
Caption: results of cancer driver genes with p value less than 0.05 are shown in **Table 2**  Genes in driver and deleterious mutation obtained from the DMGs for different smoking conditions. Genes were arranged by mutation frequencySCN11AARAP2MYO10OR10AG1PCDHA9GABRA5OR4M2WSCD1THBS2MKRN3AGBL1CDKN2AGP2OR5D14SLC6A2LPAADCY5OR5B17PKP2SAGE1TSHRVSTM2AADAM21FCRLAOR5AS1C7orf10CLCNKANR4A2OR10A4OR10Z1TRIM48
Genes (31): ZFHX4 TPTE TTN CDH10 CUBN EPHA3 XIRP2 KRAS RP1L1 BRINP3 ZNF536 STK11 EGFR PRDM9 ADGRB3 CSMD1 TP53 MXRA5 ADGRL3 MUC16 PCLO SPTA1 RELN LRP1B PCDH15 PKHD1L1 DNAH3 DNAH9 ZNF804A FLG2 CSMD2

Column: BMRI2022-9170722.nxml--Hugo_Symbol_1
Genes (31): RAG1 LRRC4C SORCS3 BRAF MMP16 SLC17A6 CDH7 TRPS1 MYH8 CRACD EPHA5 POM121L12 TRHDE OR2M2 KCNT2 KEAP1 POTEC CNTN5 LRP2 KIF2B CMYA5 CTNND2 TGIF2LX CNTNAP5 MYH7 LRRTM4 TLR4 PCDH10 GARIN3 MYO18B KCNJ3

Column: BMRI2022-9170722.nxml--Hugo_Symbol_2
Genes (31): ADAM21 OR10AG1 OR5D14 VSTM2A OR10Z1 GABRA5 TRIM48 MYO10 OR4M2 LPA SAGE1 FCRLA CDKN2A SCN11A OR5B17 OR5AS1 WSCD1 CLCNKA SUGCT SLC6A2 PCDHA9 NR4A2 ADCY5 OR10A4 GP2 PKP2 ARAP2 AGBL1 THBS2 TSHR MKRN3
